Gene lists read by software from the paper's tables and supplementary files (Rummagene). Names were converted to human gene symbols, whatever the organism studied; row order is not kept.

Genes (84): A2M, ABCC4, ABI1, ADAMTS20, ALDH1A3, ANO5, ANXA8, AOC3, APBB1IP, ARK2N, BCAR1, BCAS3, BRAF, CALCA, CAPN3, CCT2, CDC123, CDKN2A, CHAT, CHEK1, CHEK2, CHRNA3, COL4A1, CTDSP2, CYP27B1, DMBT1, DSG1, DSG2, DTX3, EGFR, FLT1, FURIN, GAS6, GATA6, GDF10, GLI1, GRM5, GSTM5, HELB, HLA-E, HSPA8, IDH1, IFITM3, INHBE, IQSEC3, IRAK3, ITGAL, ITGB3, KCNJ16, KPNA2, LATS2, LDHA, LGALS3BP, LRRC4C, LUM, MADD, MAPK7, MAPK8IP3, MYO3A, NRAP, OR5P2, PDK2, PDPK1, PGGHG, PIK3C2A, PIK3C2G, PIK3CA, PIK3R1, PLD4, PRKCB, PTEN, RHPN2, RTN1, SERPINA3, SIK2, SLC12A6, SPN, TAOK3, THBS1, TMBIM4, TP53, UPF2, ZNF106, ZNF708
Column: pone.0077945.s001.xls-Table_S1-Unnamed_7
Caption: sets were formed: GBM.S1, GBM.S2, OVC.S1 and OVC.S2 (Table 1 and Tables S1–S4 in **File S1**)  Supplementary Tables and Figures. Figure S1. Definition of CanDrA score, category and significance. Figure S2. Evaluation of single descriptors by ROC AUC on GBM.S1 and GBM.S2. Shown are descriptors with |AUC-0.5|>0.1 and P value (Bonferroni corrected) <0.05. Figure S3. Evaluation of single descriptors by ROC AUC on OVC.S1 and OVC.S2. Shown are descriptors with |AUC-0.5|>0.1 and P value (Bonferroni corrected) <0.05. Table S1. Missense mutations in set GBM.S1. Table S2. Missense mutations in set GBM.S2. Table S3. Missense mutations in set OVC.S1. Table S4. Missense mutations in set OVC.S2. Table S5. Ninety-five (95) features involved in CanDrA modeling. Table S6. Feature combination selected for GBM in CanDrA. Table S7. Feature combination selected for OVC in CanDrA. Table S8. GBM missense mutations for testing correlation between CanDrA scores and mutation prevalence. Table S9. OVC missense mutations for testing correlation between CanDrA scores and mutation prevalence. Table S10. Rare missense mutations from GBM and OVC related genes. Table S11. Comparison of algorithms for predicting rare driver mutations. Table S12. Missense mutations used for evaluating CanDrA and CHASM in predicting cancer-type-specific drivers.(XLS)  Click here for additional data file

Genes (354): ABCA3, ACACA, ACACB, ACOXL, ACVRL1, ADAM18, ADAM22, ADAMTSL3, ADCK5, AIFM3, AKAP4, AKAP6, ALPK3, ALS2, ANKK1, ARHGEF10, ARHGEF7, ASPH, ATP13A5, ATR, BAG6, BCAR1, BICRA, BIK, BIRC2, BIRC6, BMP2K, BRAF, BRDT, BTK, BTRC, BUB1, CACNA1F, CAD, CAMK1D, CAMKV, CARD14, CASP3, CASP4, CCDC50, CCNA2, CCNT1, CDC25C, CDC42BPB, CDH2, CDKL2, CDKL3, CDKN2A, CFI, CHD5, CHEK2, CHL1, CILK1, CLP1, CNTN6, CNTRL, COL18A1, CPAMD8, CSF3, CSMD3, CSPG4, CUBN, CYB5R4, CYP24A1, CYSLTR2, DAPK1, DAPK2, DCLK2, DCLK3, DFFA, DLL1, DLL4, DPYD, DST, DUSP6, DYRK1B, ECM1, EEF2K, EGFR, EIF2AK1, EIF3A, EIF4B, EIF4G1, ELK1, EPHA2, EPHA3, EPHA5, EPHA6, EPHA8, EPHB2, EPHB3, ERBB3, ERCC6, ERN1, F8, FANCB, FANCL, FANCM, FBXO43, FER, FGFR4, FLNA, FLNB, FLNC, FLT1, FLT4, FN1, FOS, FRK, FSCB, FURIN, GAB1, GAK, GCNT2, GLI1, GLI2, GLI3, GLYAT, GLYATL2, GPR141, GRIK1, GSTM5, HDAC6, HEPH, HERC2, HIF1A, HIPK3, HLA-E, HOXD10, HSP90B1, HSPA4, IDH1, IFNG, IGF1R, IL1B, ILK, ING1, INHBA, INSRR, IRAK1, IRAK2, IRS2, ITGA7, ITGAV, ITGB6, ITPR1, ITPR2, JARID2, KALRN, KNL1, LAMA1, LATS1, LATS2, LIMK2, LMNB2, LMTK2, LRP1, LRP1B, LRP2, MAK, MAP3K1, MAP3K19, MAP3K20, MAP3K3, MAP3K4, MAP3K5, MAP3K6, MAP3K9, MAPK10, MAPKAPK5, MAPKBP1, MARK3, MAST1, MAST4, MCF2, MCM3AP, MCM4, MECOM, MERTK, MFSD2A, MGA, MLKL, MSH5, MST1R, MTMR11, MYBL2, MYH1, MYLK, MYLK3, MYO18B, MYO3B, MYT1, N4BP2, NAV3, NCAPD3, NEK4, NEK5, NEK8, NEK9, NEXMIF, NIPBL, NKD2, NLRP10, NLRP6, NOTCH3, NPAP1, NPAT, NPR1, NTSR1, NUP133, NUP153, NYNRIN, OR2L13, OR4E2, OSR1, PAK6, PAPPA, PCDH15, PDK4, PDZRN4, PGGT1B, PGR, PHF3, PIK3C2A, PIK3CA, PIK3CB, PIK3R1, PIKFYVE, PIM2, PIP5K1A, PIP5K1C, PKHD1, PKN1, PKN3, PLCB2, PLD1, PLEKHA5, PLK3, PLK4, POMK, POU5F1B, PPARD, PPP1R3A, PPP3R2, PRAME, PREX2, PRKCD, PRKCI, PRKD3, PRKG2, PTEN, PTK2B, PTK6, PTPRC, PTPRD, PTPRT, PXDN, PXK, RAD50, RALBP1, RAPGEF2, RBL1, RBL2, RBPJ, RCBTB2, REM1, RGL1, RGL3, RGL4, RGS22, RHPN2, RIF1, RIMS2, RIPK2, RIPK4, ROBO2, ROCK1, ROR2, RPS6KA1, RPS6KA5, RPS6KB2, RPS6KC1, RPTOR, RRM2, RSKR, SACS, SBK2, SCYL2, SHC1, SIRT1, SIX4, SKP2, SLC60A1, SLCO4A1, SMG1, SOCS3, SORL1, SOX11, SPEG, SPEN, SPP1, SPTAN1, STARD3, STAT6, STIL, STK10, STK26, STK36, STK4, STKLD1, SULF2, TAB1, TAF1, TAF1L, TAOK2, TAOK3, TBX22, TENM1, TESK1, TET1, TG, TGFB3, TGS1, TIAM1, TLR3, TLR4, TLR9, TMEM200A, TNFRSF11B, TNFRSF8, TNN, TNNI3K, TOPBP1, TOX, TOX3, TP53, TP53BP1, TRAF6, TRIM24, TRIM36, TRIM42, TRIO, TUFT1, TWF2, UBE2O, UNC13C, VDAC1, VPS13B, WDHD1, WLS, WNK4, ZMYND10, ZNF217, ZNF708
Column: pone.0077945.s001.xls-Table_S2-Unnamed_7

Genes (255): ABRA, ACAA2, ACOT9, ACSM4, ADCY2, ADGRB3, ADGRD1, ADGRG7, ADORA2B, AKAP6, ALB, ALPK3, AR, ARHGAP21, ARHGAP30, ARHGEF9, ASNSD1, ATR, BAG3, BLTP3A, BMPER, BOLA1, BPI, BRAF, BRINP2, C1QTNF1, C2CD2, C2CD3, C2CD5, CACNA1A, CACNA1C, CAMK2B, CAPS2, CCDC62, CDH26, CELA2B, CELF1, CELSR3, CFAP58, CGB5, CHAF1B, CHRM2, CHST9, CLEC4F, CMTM2, CNOT1, COL11A1, COL11A2, COL16A1, COL1A2, COL9A1, COPB2, CPZ, CREBZF, CSMD3, CSRP2, CUL5, CYP2C19, CYP4A11, CYP4F12, DCLK3, DDX3X, DEFB114, DENND2A, DNAH10, DOC2A, DQX1, DST, DYNC1I1, EIF3K, ENC1, ENPP1, ERBB2, F5, FAM135B, FAM187B, FAM81A, FBXO24, FCRL6, FOCAD, FREM2, FSIP1, GAN, GJA8, GOLGB1, GPR119, GPR55, GRIN2B, HCN4, HECW2, HEXD, HK2, HOOK2, HSPG2, INA, ING2, JAM3, KCNH1, KCNJ12, KIF24, KIF3B, KIR3DL3, KLHL34, KLHL4, KLHL6, KLK3, KMT5B, KRAS, LIMA1, LMNA, LMNTD1, LPAR4, LRCH4, LRP1, LRRK2, LTBP1, MANEA, MGP, MIDEAS, MLST8, MNDA, MTA3, MTCL1, MYO3A, NAT14, NAT16, NLK, NLRP12, NLRP13, NNMT, NOC2L, NPAS2, NRAP, NRDE2, NUMBL, NXN, OR4D6, OR4N2, OR51E2, OR5D18, OR7D2, OR8U1, PAMR1, PCDH17, PCDHB15, PCSK9, PDSS2, PEX3, PGAP1, PIK3C2A, PIK3CA, PIK3R4, PLA2G6, PLCB2, PLXNC1, PPBP, PPFIA4, PPP1R17, PSD2, PSD4, PSMB6, PSMD3, PTCHD3, PTER, PTGIS, PTPN13, PTTG1IP, PYHIN1, RAB3IP, RANBP6, RASGEF1C, RBM4, RELA, RGL4, RIMS4, RMND5A, RNF111, RORB, RPIA, RRAGD, RREB1, RXRB, S1PR3, SACS, SCGB2A2, SCIN, SCLY, SCN8A, SCYL2, SERPINA10, SH3TC2, SHC1, SIGLEC8, SIPA1L1, SLC10A3, SLC16A11, SLC2A5, SLC5A3, SLC9C2, SLITRK2, SLITRK6, SP110, SPINK5, SPOCK1, SSH1, ST14, ST8SIA6, STAB2, STAT2, TAF6, TDG, TENM4, TERT, THOP1, TIAM1, TLR3, TLR4, TMEM108, TMPRSS3, TNF, TP53, TRPC7, TSLIG3A, TTLL5, UGGT1, UMOD, UNC13B, USH2A, UST, UXS1, VPS52, VWA8, WBP2NL, WDTC1, WNK1, WNT11, WNT9A, XKR3, XPO6, ZBTB20, ZBTB21, ZBTB5, ZFP37, ZNF202, ZNF277, ZNF425, ZNF470, ZNF488, ZNF536, ZNF583, ZNF785, ZNF860, ZNF91, ZSCAN20, ZXDC
Column: pone.0077945.s001.xls-Table_S3-Unnamed_7

Genes (365): ABCA3, ABCC4, ACACA, ACACB, ACSL6, ACVRL1, ADAM12, ADAM17, ADAM18, ADAM22, ADAM28, ADAMTS18, ADAMTS19, ADARB2, ADCK1, ADCY2, AFF1, AKAP6, ALPK3, ANKK1, APAF1, AR, ARHGAP29, ARHGEF7, ASPH, ATP10A, ATP11A, ATP13A5, ATP8B1, ATR, AXL, B3GALT6, BAG4, BICRA, BID, BIRC6, BMP2K, BRAF, BRSK1, BTRC, BUB1, CAD, CASP1, CCDC50, CCR1, CD40LG, CD44, CDK1, CDK14, CDK17, CDK20, CDK9, CDKL3, CDKL5, CDKN1B, CHD5, CHL1, CHRNA5, CIT, CLPTM1L, CNTN1, CPAMD8, CPNE5, CSF3R, CSMD3, CSNK1E, CSNK1G2, CSPG4, CSPP1, CTNNA2, CUBN, CXCR2, CYP4A11, DIP2C, DKK1, DLC1, DLL1, DNMT1, DNMT3B, DST, DSTYK, DYRK1B, DYRK4, ECM1, EEF1D, EHBP1, EIF2AK3, EIF4G1, EPHA2, EPHA5, EPHA6, EPHA8, EPHB1, EPHB4, EPHB6, ERBB2, ERBB3, ERCC6, ESR2, FANCB, FANCM, FASLG, FASN, FBLN5, FBN1, FBN2, FGF4, FLNA, FLNB, FMN2, FN1, FOXO1, FOXO4, FRS2, FZD1, GAB1, GAK, GHR, GLI3, GLYAT, GNRH1, GPR87, GRIN2B, GTSE1, GUCY2C, GUCY2F, HASPIN, HCK, HEPH, HERC2, HIPK4, HNRNPH1, HSF1, ICAM1, IGF1R, IL17RD, IL1B, IL1RN, ILK, ING1, INPP4B, INSRR, IRAK2, IRS1, IRS2, ITGA10, ITGA7, ITGB4, ITIH6, ITPR1, ITPR2, JAG2, JUND, KALRN, KCNJ12, KCTD14, KLK7, KNL1, KPNA5, KRAS, LAMA1, LATS2, LDHA, LIMK2, LMTK1, LMTK2, LRP1, LRP1B, LRP2, LRRC7, LTK, MAK, MAMDC4, MAML1, MAP2K5, MAP2K6, MAP3K10, MAP3K12, MAP3K19, MAP3K3, MAP3K6, MAP3K8, MAP3K9, MAPK12, MAPK14, MAPK6, MAPK7, MAPKAPK5, MAPKBP1, MARK4, MAST2, MAST4, MCF2, MCM4, MED13L, MELK, MGA, MINK1, MMP2, MMP9, MNX1, MOS, MRE11, MSH5, MTCL1, MYBL2, MYH1, MYLK, MYLK3, MYO3A, MYO3B, N4BP2, NAV3, NCKIPSD, NCOA3, NEK5, NEK9, NEXMIF, NLRP1, NLRP10, NLRP3, NLRP6, NOTCH3, NPAT, NTRK2, NTSR1, NUP133, NUP153, NUP210, NYNRIN, OLFM4, OSR1, P2RX7, PAK6, PASK, PCDH15, PDCD11, PDGFA, PDK1, PGAP1, PHIP, PHKG1, PI4KA, PI4KB, PIK3C2A, PIK3C2B, PIK3CA, PIK3R2, PIKFYVE, PIP4K2B, PIP5K1B, PKHD1, PLCB2, PLD1, PPM1E, PPP1R3A, PRAME, PREX2, PRKACB, PRKCG, PRKCH, PRKD2, PRKD3, PRKG1, PRKG2, PRP4K, PSKH1, PTCH2, PTK7, PTPRC, PTPRU, PXDN, PXK, RBL1, RBL2, REM1, RGS22, RHOA, RHPN2, RICTOR, RIF1, RIMS2, RIPK4, ROBO2, ROR1, RPGRIP1, RPS6KB2, RPS6KC1, RPS6KL1, RUNX1T1, SACS, SCRIB, SCYL1, SEMA5B, SETDB1, SIK1, SIX4, SLC22A15, SLC29A1, SLC6A8, SLK, SMAD2, SMC2, SMG1, SMURF1, SMURF2, SNRK, SNX19, SORL1, SP110, SPEG, SPEN, SRMS, SRPK2, STARD3, STIL, STK31, STK36, STK4, SULF2, TAB2, TCERG1L, TEK, TET1, TEX14, TG, TGFB1, TGS1, TLN1, TLR3, TLR4, TNIK, TNK2, TNKS2, TNN, TOP2A, TOP2B, TOPBP1, TOX3, TP53, TP63, TPO, TRIM28, TRIM42, TRPC7, TRPM6, TRPM7, TRPS1, TSSK6, TTBK2, TYK2, TYRO3, UBR5, ULK4, UNC13C, UNC79, URB2, UXS1, VPS13B, WNK1, WNT11, ZBTB21, ZMYND10, ZNF423, ZNF608
Column: pone.0077945.s001.xls-Table_S4-Unnamed_7

Genes (23): AKT1, AKT2, ARID1A, ATM, BRCA1, BRCA2, CCNE1, CDK12, EGFR, ERBB2, MDM2, MDM4, MLH1, MSH2, MSH6, NF1, PDGFRA, PIK3CA, PIK3R1, PMS2, PPP2R1A, ROS1, STK11
Column: pone.0077945.s001.xls-Table_S10-Unnamed_3

Genes (25): ADCY2, BRAF, CDKN2A, CHEK2, CYP4A11, EGFR, ERBB2, GRIN2B, GSTM5, HLA-E, IDH1, KCNJ12, KRAS, MYO3A, PGAP1, PIK3CA, PIK3R1, PTEN, RHPN2, TP53, TRPC7, UXS1, WNT11, ZBTB21, ZNF708
Column: pone.0077945.s001.xls-Table_S12-Unnamed_1

Paper: PMC3813554
